Paper: PMC4260770
Source: Rummagene, which extracts columns of genes from supplementary tables. Genes are given as human symbols even where the study used another organism, and not in the table's order.

Column: cin-suppl.2-2014-113.nxml--GENE_SYMBOL
Caption: samples of the coefficients, we flagged 28 genes as significant; we list them in **Table 2**  Significant genes selected for the MM dataANAPC7CAMK2GCCNA1CCND2CCND3CCNE2CDC14BCDKN1CCSNK2BCTNNB1CUL1DBF4FZD7FZD8MAPK9MCM7NKD2PCNAPFKMPPP2R1BPRKCARAC1ROCK1SFNSFRP4WIF1WNT11WNT5B
Genes (28): ANAPC7 CAMK2G CCNA1 CCND2 CCND3 CCNE2 CDC14B CDKN1C CSNK2B CTNNB1 CUL1 DBF4 FZD7 FZD8 MAPK9 MCM7 NKD2 PCNA PFKM PPP2R1B PRKCA RAC1 ROCK1 SFN SFRP4 WIF1 WNT11 WNT5B
